Source: Rummagene, which extracts columns of genes from supplementary tables. Genes are given as human symbols even where the study used another organism, and not in the table's order.

Genes (5): TGM1, TGM2, TGM3, TGM4, TGM5
Column: cells-12-01709.pdf-3-Medium

Paper: PMC10340598
